Paper: PMC5536153
Gene lists read by software from the paper's tables and supplementary files (Rummagene). Names were converted to human gene symbols, whatever the organism studied; row order is not kept.

Column: main.nxml--Gene
Caption: of cargoes such as neurofilaments to disrupt their association with motors, and protein aggregation (**Table 1**)  Potential impact of MND-associated genes on the axonal transport pathway. Pathogenic variants of the proteins in this table have been linked to disrupted axonal transportALS2C9orf72CHMP2BDCTN1FUSSPG11SOD1TARDBPTUBA4AVAPBKIF1AKIF5ASPASTAR
Genes (14): ALS2, AR, C9orf72, CHMP2B, DCTN1, FUS, KIF1A, KIF5A, SOD1, SPAST, SPG11, TARDBP, TUBA4A, VAPB
